Gene lists read by software from the paper's tables and supplementary files (Rummagene). Names were converted to human gene symbols, whatever the organism studied; row order is not kept.

Genes (131): ABI3, ACTN4, AIF1, ANKRD28, AREG, ARPC2, ATF3, BIRC3, CAPG, CCL4, CCL5, CCR7, CD14, CD160, CD247, CD27, CD3D, CD4, CD68, CD7, CD74, CD79A, CD79B, CD83, CDK2AP2, CFL1, CHST12, CLIC3, CST3, CST7, CTSB, CTSH, CTSS, CTSW, CYBB, DBI, DERL3, DOK2, EGR1, ENTPD1, FASLG, FCN1, FGL2, FKBP1A, FTH1, GAPDH, GLUL, GNG7, GNLY, GPR183, GPX1, GRN, GZMA, GZMB, GZMM, HERPUD1, HLA-DMA, HLA-DMB, HLA-DQB1, HLA-DRB1, HOPX, HSPA1B, HSPE1, HSPH1, ID2, IFI30, IFITM1, IFITM2, IL2RB, IL32, ITGB2, ITM2A, KLRB1, KLRC1, KLRD1, KLRK1, LDHA, LDLRAD4, LTB, LY6E, LY86, LYZ, MARCKSL1, MATK, MEF2C, MPEG1, MS4A1, MS4A6A, MS4A7, NCF1, NDUFB2, NKG7, NPC2, NR4A1, PFN1, PGK1, PKM, PLAUR, PLEKHF1, POU2F2, PRDM1, PRDX4, PRF1, PSAP, PTGER2, RGS1, RHOC, RNASE6, RUNX3, S100A8, S100A9, SAMSN1, SAT1, SERPINA1, SGK1, SH2D1B, SH2D2A, SLC2A3, SOD2, SPI1, SPINT2, SRGN, STARD3NL, SYNGR2, SYTL3, TCF4, TMEM176B, TNFRSF17, TNFRSF1B, UBE2J1, XCL2
Column: Table1.DOCX-0-Gens
Caption: Click here for additional data file

Paper: PMC10679416
